Paper: PMC7810383 (part 2 of 10)
Gene lists read by software from the paper's tables and supplementary files (Rummagene). Names were converted to human gene symbols, whatever the organism studied; row order is not kept.

Column: abc8590_Table_S5.xlsx-proteins_XIAPbir1_RNAivsmock-Unnamed_2
Caption: Table S5
Genes (1447): AATF, ABCB6, ABCB7, ABCD1, ABCD3, ABCF1, ABCG2, ABHD12, ABLIM1, ABT1, ACBD5, ACIN1, ACSL3, ACTB, ACTC1, ACTG1, ACTL6A, ACTN1, ACTN4, ACTR1A, ACTR2, ACTR3, ACTR5, ACTR8, ADAM10, ADAR, ADCK1, ADCK5, ADPGK, AFAP1, AFF1, AFF4, AFG3L2, AGK, AGPAT1, AGPAT2, AGPAT3, AGPAT5, AGPS, AHNAK, AIFM1, AIMP1, AIMP2, AKAP17A, AKAP8L, ALDH3A2, ALG1, ALG12, ALG3, ALYREF, AP2A1, AP2B1, AP2M1, AP2S1, API5, APOO, APOOL, ARGLU1, ARHGEF2, ARHGEF39, ARID1B, ARL6IP1, ARL6IP4, ARL6IP5, ARPC1B, ARPC2, ARPC3, ARPC5, ARPC5L, ASPH, ATAD1, ATAD3A, ATAD3B, ATP1A1, ATP1B1, ATP1B3, ATP2A2, ATP5F1A, ATP5F1B, ATP5F1C, ATP5MK, ATP5PB, ATP5PD, ATP5PO, ATP6V0A1, ATP6V0D1, ATXN2, ATXN2L, AVEN, AXIN1, B3GAT3, B4GALT1, B4GALT7, BAG1, BAG2, BANF1, BASP1, BAZ1B, BBX, BCAP31, BCAS2, BCCIP, BCLAF1, BMP2K, BMS1, BRD4, BRD7, BRI3BP, BRIX1, BSG, BST2, BTF3, BUD13, BUD23, BYSL, BZW2, C11orf98, C19orf53, C1QBP, C1orf35, C4BPA, CAAP1, CACTIN, CAD, CALU, CANT1, CANX, CAPRIN1, CAPZA1, CAPZA2, CAPZB, CAV1, CAVIN1, CAVIN3, CBX3, CBX4, CBX8, CCDC124, CCDC127, CCDC137, CCDC47, CCDC59, CCNK, CCNL1, CCNT1, CCNT2, CCT2, CCT3, CCT4, CCT7, CD2BP2, CD44, CD55, CD59, CD70, CD9, CDC42, CDC5L, CDC73, CDIPT, CDK12, CDK13, CDK9, CEBPZ, CENATAC, CEP170, CEPT1, CERS2, CFL1, CHCHD3, CHCHD6, CHD1, CHD2, CHD3, CHD4, CHD8, CHERP, CHP1, CHPF2, CHTOP, CIRBP, CISD1, CISD2, CKAP4, CLCC1, CLINT1, CLK1, CLK2, CLK3, CLK4, CLPTM1, CLPTM1L, CLTA, CLTB, CLTC, CNOT1, COA1, COA3, COIL, COMTD1, COPA, COPB1, COPB2, COPE, COQ2, CORO1C, COX15, COX20, COX4I1, COX5A, COX5B, COX6B1, COX6C, COX7A2, COXFA4, CPEB4, CPM, CPSF1, CPSF2, CPSF3, CPSF4, CPSF6, CPSF7, CPT1A, CSE1L, CSNK1G3, CSTF2, CTCF, CTR9, CTTN, CWC25, CYB5B, CYB5R3, CYBA, CYC1, DAB2, DAP3, DARS1, DBN1, DCAF13, DCAF7, DCTD, DDB1, DDOST, DDRGK1, DDX1, DDX10, DDX17, DDX18, DDX20, DDX21, DDX23, DDX24, DDX27, DDX28, DDX31, DDX41, DDX42, DDX46, DDX47, DDX5, DDX50, DDX52, DDX54, DDX56, DDX6, DERL1, DGAT1, DGCR8, DHCR24, DHCR7, DHDDS, DHODH, DHRS13, DHRS3, DHRS7B, DHX15, DHX30, DHX8, DHX9, DIDO1, DIMT1, DIPK2A, DKC1, DLG5, DLST, DMAC2, DNAAF5, DNAJA1, DNAJA2, DNAJA3, DNAJB12, DNAJC10, DNAJC11, DNAJC14, DNAJC15, DNAJC19, DNAJC25, DOCK7, DPF2, DPM1, DPY19L1, DRG1, DROSHA, DSG2, DSP, DST, DUSP11, DYNC1H1, DYRK1A, E4F1, EBNA1BP2, EBP, ECT2, EEF1B2, EEF1D, EEF1G, EEF2, EEIG2, EFHD2, EFTUD2, EGFR, EI24, EIF3A, EIF3B, EIF3D, EIF3F, EIF3G, EIF3I, EIF3L, EIF4A1, EIF4A3, EIF4G1, EIF6, ELOB, ELOC, ELOVL1, ELOVL5, EMD, EME1, ENDOD1, EPB41L5, EPHX1, EPPK1, EPRS1, EPS15, ERCC6, ERG28, ERGIC1, ERH, ERLIN1, ERLIN2, ERMP1, ESCO2, ESYT1, ESYT2, EWSR1, EXD2, EXOG, EXT2, EXTL2, FADS1, FADS3, FAF2, FAM120A, FAM120C, FAM162A, FAM20B, FAM3A, FAM3C, FAM76B, FANCI, FAR1, FARSA, FASN, FASTKD4, FAU, FBL, FBXL6, FGF2, FIP1L1, FIZ1, FKBP8, FLII, FLNA, FLNB, FLOT1, FLOT2, FLYWCH1, FMR1, FOCAD, FOLR1, FOXRED1, FTSJ3, FUBP3, FUS, FXR1, FXR2, FYN, G3BP1, G3BP2, GALNT1, GALNT2, GALNT6, GALNT7, GAPDH, GAR1, GATA2, GATA6, GATAD2B, GBF1, GCN1, GDF15, GDPD3, GEMIN4, GGCX, GHITM, GLCCI1, GLCE, GLE1, GLT8D1, GLT8D2, GLYR1, GNAI1, GNAI2, GNAI3, GNAS, GNB1, GNB2, GNB4, GNG12, GNL2, GNL3, GNL3L, GOLGB1, GOLIM4, GOLM1, GOLM2, GOLT1B, GOSR1, GPAT4, GPATCH4, GPATCH8, GPD2, GPRC5A, GPX8, GSN, GTF2I, GTPBP4, H1-10, H1-2, H1-5, H3-7, H3C15, H4C1, HABP4, HACD1, HACD2, HACD3, HADHA, HADHB, HAX1, HCCS, HDAC1, HDAC2, HEATR1, HEXIM1, HEXIM2, HIGD1A, HIGD2A, HLA-A, HMG20A, HMOX2, HNRNPA0, HNRNPA2B1, HNRNPA3, HNRNPAB, HNRNPC, HNRNPD, HNRNPDL, HNRNPF, HNRNPH1, HNRNPK, HNRNPL, HNRNPM, HNRNPR, HNRNPU, HNRNPUL1, HP1BP3, HPSE, HS2ST1, HSD17B12, HSD17B4, HSP90AA1, HSP90AB1, HSPA5, HSPA8, HSPA9, HSPB1, HSPD1, IARS1, ICAM1, ICMT, IER3IP1, IGF2BP1, IK, IKBIP, ILF2, ILF3, IMMT, IMP3, IMP4, IMPDH2, INF2, INO80, INO80C, INTS6, IPO5, IPO8, IQGAP1, IQSEC1, ITPR1, ITPR3, ITPRID2, JAGN1, JPH1, JUNB, JUP, KATNA1, KCTD10, KCTD13, KDELR1, KDELR2, KHDRBS1, KIAA1671, KIAA2013, KIF14, KIF18A, KIF18B, KLF10, KLF4, KNOP1, KPNA1, KPNA2, KPNA3, KPNB1, KRAS, KRR1, KRT18, KRT2, KTN1, LACTB, LAMA5, LAMB3, LAMTOR1, LAMTOR3, LARP1, LARP4, LARP7, LARS1, LAS1L, LBR, LCLAT1, LEMD2, LENG8, LETM1, LETMD1, LGALS1, LGALS3BP, LIMA1, LIMCH1, LMAN2, LMF2, LMNA, LMNB1, LMNB2, LMO7, LONP1, LPCAT1, LPCAT3, LPGAT1, LRCH1, LRPPRC, LRRC59, LRRFIP2, LSG1, LSM10, LSM12, LSM14A, LSM14B, LSM2, LSM3, LSM4, LSM5, LSM8, LUC7L, LUC7L2, LUC7L3, LUZP1, LYAR, LYN, MACROH2A1, MAGED2, MAGOHB, MAGT1, MAN1B1, MAP7, MAP7D1, MARK1, MARK2, MARK3, MATR3, MAZ, MBD2, MBD4, MBOAT7, MCM3, MCTP2, MCU, MED19, MEPCE, MEST, METTL17, MFAP1, MFN2, MFSD12, MGAT2, MGST1, MGST2, MGST3, MICA, MICU1, MICU2, MIEF1, MIOS, MISP, MKI67, MKKS, MLLT1, MOGS, MPC2, MPDU1, MPG, MPHOSPH10, MPHOSPH8, MPRIP, MPV17, MPV17L, MPV17L2, MRM1, MRPL15, MRPL22, MRPL3, MRPL4, MRPS23, MRPS27, MRPS28, MRPS34, MRPS7, MRPS9, MRTO4, MSMO1, MSN, MT-CO2, MTA2, MTA3, MTARC1, MTARC2, MTCH1, MTCH2, MTCL1, MTDH, MTFP1, MTFR1, MTOR, MTREX, MTX2, MUS81, MVP, MYADM, MYBBP1A, MYH10, MYH14, MYH9, MYL12B, MYL6, MYL6B, MYO18A, MYO19, MYO1B, MYO1C, MYO1E, MYO5A, MYO5B, MYO5C, MYO6, NACA, NAP1L1, NAT10, NCAPD2, NCBP2AS2, NCOA5, NDC1, NDUFA13, NDUFA8, NDUFA9, NDUFB10, NDUFB3, NDUFB5, NDUFB6, NDUFS1, NDUFS3, NDUFS7, NEGR1, NEXN, NFRKB, NFX1, NHP2, NIFK, NIPBL, NKRF, NOC2L, NOC4L, NOL12, NOL6, NOL7, NOL9, NOM1, NONO, NOP10, NOP14, NOP16, NOP2, NOP56, NOP58, NOP9, NPM1, NR4A3, NSA2, NSUN2, NSUN5, NT5E, NUAK2, NUCLEOLIN, NUDT21, NUFIP2, NUMA1, NUP153, NUP155, NUP205, NUP210, NUP35, NUP50, NUP62, NUP85, NUP93, NUP98, NUS1, NUSAP1, NXF1, NXT1, OCIAD1, ODF2, OGDH, OGFOD3, OMA1, ORMDL1, OSBPL3, OSTC, OTULINL, OXA1L, P4HB, PABPC4, PABPN1, PACSIN3, PAF1, PAK1IP1, PALM2AKAP2, PARL, PARP1, PATZ1, PAXBP1, PBXIP1, PCBP1, PCBP2, PCGF2, PCID2, PDCD11, PDCD4, PDE3A, PDIA3, PDS5A, PEG10, PELO, PELP1, PES1, PEX1, PEX11A, PEX11B, PEX16, PEX3, PFKP, PGAM5, PGRMC1, PGRMC2, PGS1, PHB1, PHB2, PHC2, PHC3, PHF14, PHF3, PHF6, PHGDH, PHLDA1, PHLDB2, PICALM, PIGK, PIGO, PIGS, PIGT, PIK3C2A, PIMREG, PIP5K1A, PISD, PKM, PKP2, PKP3, PLCD3, PLD1, PLEC, PLEKHG3, PLGRKT, PLRG1, PLS1, PLS3, PML, PNKD, PNN, PNPLA6, POGZ, POLDIP3, POLR2A, POLR2B, POLRMT, POM121C, POMGNT2, PON2, POP1, PPHLN1, PPIA, PPIB, PPIG, PPIH, PPIL4, PPM1L, PPP1CA, PPP1CB, PPP1R10, PPP1R12A, PPP1R9B, PQBP1, PREB, PRKAR2A, PRKDC, PRMT1, PRMT3, PRP4K, PRPF19, PRPF3, PRPF31, PRPF38A, PRPF38B, PRPF4, PRPF40A, PRPF6, PRPF8, PRRC2A, PRRC2C, PRSS56, PSIP1, PSMA2, PSMA4, PSMA5, PSMB1, PSMB3, PSMC3, PSMC6, PSMD11, PSMD14, PSMD2, PSMD3, PSMD7, PSPC1, PTDSS1, PTGES, PTPMT1, PTRH2, PUF60, PUM3, PWP1, PXMP2, QPCTL, QSOX2, RAB11FIP5, RAB13, RAB1B, RAB2A, RAB34, RAB5C, RAB7A, RABL3, RACK1, RAE1, RAI14, RALA, RAN, RANBP2, RANGAP1, RAP1A, RARS1, RAVER1, RBBP4, RBBP6, RBBP7, RBM14, RBM15, RBM15B, RBM17, RBM23, RBM25, RBM26, RBM27, RBM28, RBM3, RBM33, RBM39, RBM8A, RBMX, RBMX2, RBMXL1, RCL1, RCN1, RCN2, RDH10, RDH11, RECQL4, REEP3, REEP4, REEP5, REEP6, RER1, RFC1, RFC3, RHBDD2, RHOF, RHOT2, RIF1, RING1, RIOX1, RMDN3, RNF111, RNF169, RNF2, RNGTT, RNPS1, ROMO1, RPF2, RPL10, RPL10A, RPL11, RPL12, RPL13, RPL14, RPL15, RPL18, RPL18A, RPL19, RPL21, RPL22, RPL22L1, RPL23, RPL23A, RPL24, RPL27, RPL27A, RPL28, RPL29, RPL3, RPL30, RPL31, RPL32, RPL34, RPL35, RPL35A, RPL36, RPL37A, RPL38, RPL4, RPL5, RPL6, RPL7, RPL7A, RPL7L1, RPL8, RPL9, RPLP1, RPLP2, RPN1, RPN2, RPRD2, RPS11, RPS12, RPS13, RPS14, RPS15, RPS15A, RPS16, RPS17, RPS18, RPS19, RPS19BP1, RPS2, RPS20, RPS21, RPS23, RPS24, RPS25, RPS27, RPS27L, RPS28, RPS29, RPS3, RPS3A, RPS4X, RPS5, RPS6, RPS7, RPS8, RPS9, RPSA, RPUSD4, RRAS2, RRBP1, RRP1, RRP12, RRP15, RRP1B, RRP36, RRS1, RSBN1, RSL1D1, RSRC2, RTCB, RTN4, RTRAF, RUVBL1, RUVBL2, S100A10, SACK1B, SAFB, SAFB2, SAMM50, SAP18, SAP30BP, SART1, SCAF1, SCAF11, SCAMP3, SCARB1, SCCPDH, SCD, SCO1, SEC11A, SEC13, SEC16A, SEC22A, SEC22B, SEC61A1, SEC61B, SEC61G, SEC62, SEC63, SEH1L, SELENOS, SEMA3B, SEMG1, SENP1, SENP2, SERBP1, SETD1B, SF1, SF3A1, SF3A2, SF3A3, SF3B1, SF3B2, SF3B3, SF3B4, SF3B5, SF3B6, SFPQ, SFSWAP, SFT2D2, SFT2D3, SFXN1, SFXN3, SFXN4, SGPL1, SIGMAR1, SIRT7, SKIC8, SKP1, SLC16A1, SLC16A3, SLC1A3, SLC25A1, SLC25A11, SLC25A12, SLC25A13, SLC25A15, SLC25A17, SLC25A19, SLC25A22, SLC25A24, SLC25A3, SLC25A32, SLC25A35, SLC25A4, SLC25A40, SLC25A5, SLC25A6, SLC27A2, SLC27A4, SLC2A1, SLC30A1, SLC30A7, SLC33A2, SLC35A2, SLC35B2, SLC35E1, SLC35F2, SLC35F6, SLC38A1, SLC38A2, SLC39A10, SLC39A14, SLC39A6, SLC39A7, SLC3A2, SLC43A3, SLC5A6, SLC67A1, SLC7A5, SLTM, SLX9, SMARCA4, SMARCA5, SMARCB1, SMARCC1, SMARCC2, SMARCE1, SMIM20, SMPD4, SMU1, SND1, SNIP1, SNRNP200, SNRNP27, SNRNP40, SNRNP48, SNRNP70, SNRPA, SNRPA1, SNRPC, SNRPD1, SNRPD2, SNRPD3, SNRPE, SNRPF, SNU13, SNW1, SOAT1, SON, SPATS2, SPATS2L, SPCS1, SPCS3, SPECC1, SPOUT1, SPTAN1, SPTBN1, SPTBN2, SQSTM1, SRP14, SRP68, SRP72, SRP9, SRPRA, SRPRB, SRRM1, SRRM2, SRSF10, SRSF11, SRSF2, SRSF3, SRSF5, SRSF7, SSR1, SSR3, SSR4, SSRP1, ST3GAL4, STEEP1, STOM, STOML2, STON2, STRBP, STT3A, STT3B, SUGP2, SUN1, SUN2, SUPT16H, SURF4, SVIL, SYMPK, SYNCRIP, SYNPO, TAF1, TAF10, TAF15, TAF2, TAF4, TAF5, TAF6, TAF7, TAF8, TAF9, TAMM41, TAP1, TAP2, TASOR, TBL2, TCF20, TCOF1, TECR, TELO2, TENT4A, TENT4B, TEX10, TFAM, TFAP2A, TFB1M, TFB2M, TFG, TFIP11, TFRC, THAP11, THEM6, THOC2, THRAP3, TIMM10, TIMM10B, TIMM17A, TIMM17B, TIMM21, TIMM29, TIMM44, TIMM50, TIMM9, TIMMDC1, TLCD1, TM9SF3, TM9SF4, TMA16, TMCO1, TMED10, TMED2, TMED9, TMEM106B, TMEM109, TMEM126A, TMEM126B, TMEM14C, TMEM165, TMEM167A, TMEM177, TMEM201, TMEM214, TMEM223, TMEM256, TMEM33, TMEM41A, TMEM41B, TMEM43, TMEM97, TMOD1, TMOD3, TMPO, TMT1A, TMTC3, TNFAIP1, TNPO1, TOE1, TOMM20, TOMM22, TOMM70, TOP1, TOP2A, TOP2B, TOX4, TPM1, TPM2, TPM4, TRA2A, TRA2B, TRAM1, TRAPPC5, TRIM27, TRIM28, TRIQK, TRMT10C, TRMT112, TRMT1L, TSLIG3A, TSPO, TSR1, TTI1, TUBA1A, TUBA1B, TUBA1C, TUBA4A, TUBB, TUBB4B, TUBB6, TUBB8, TWNK, TXN, TXNL4A, TYK2, U2AF1, U2AF2, U2SURP, UBAP2, UBAP2L, UBE2G2, UBTF, UCHL5, UFL1, UGT8, UNC93B1, UPF1, UQCC5, UQCC6, UQCR10, UQCRH, UQCRQ, USP39, USP7, UST, UTP11, UTP14A, UTP15, UTP18, UTP20, UTP3, UXS1, VANGL1, VAPA, VAPB, VARS1, VCP, VDAC1, VDAC2, VDAC3, VEZF1, VGLL3, VIM, VIRMA, VKORC1L1, VTN, VWA8, WBP11, WBP4, WDR12, WDR24, WDR3, WDR33, WDR46, WDR5, WDR59, WDR6, WDR82, XIAP, XPO1, XPO5, XRN2, XXYLT1, YBX1, YBX3, YES1, YIF1A, YIF1B, YIPF3, YIPF4, YIPF5, YIPF6, YLPM1, YME1L1, YTHDC1, YWHAE, YWHAQ, YWHAZ, YY1, ZBTB7A, ZBTB9, ZC3H15, ZC3H4, ZC3HAV1, ZCCHC17, ZCCHC8, ZFC3H1, ZFPL1, ZFR, ZGPAT, ZIC2, ZKSCAN8, ZMPSTE24, ZNF146, ZNF24, ZNF276, ZNF277, ZNF281, ZNF316, ZNF326, ZNF408, ZNF444, ZNF622, ZNF629, ZNF638, ZNF644, ZNF646, ZNF652, ZNF768, ZNF8, ZSCAN29

Column: abc8590_Table_S2.xlsx-COMMD10-Unnamed_1
Caption: Table S2
Genes (833): AAR2, ABCD3, ABCF1, ABCF2, ABCG2, ABLIM1, ACACA, ACACB, ACIN1, ACTBL2, ACTG1, ACTN1, ACTN4, ACTR1A, ACTR2, ADAR, AFAP1, AFG3L2, AGO2, AGO3, AGPAT2, AGPAT3, AHNAK, AIFM1, AIMP1, AIMP2, AKAP8, AKAP8L, ALG1, ALYREF, ANKHD1, ANKRD17, ANTXR1, AP2A1, AP2B1, APOOL, ARHGEF2, ARL1, ARL6IP4, ARMC8, ARPC1B, ARPC2, ASPH, ATAD3A, ATP1A1, ATP2A2, ATP5F1A, ATP5F1B, ATP5F1C, ATP5F1D, ATP5MK, ATP5PB, ATP5PD, ATP5PO, ATXN10, ATXN2L, AUP1, AURKB, B4GALT1, BAG2, BAG3, BANF1, BASP1, BCAS2, BIRC2, BIRC3, BIRC6, BRAT1, BRIX1, BSG, BST2, BZW1, C19orf53, CALU, CANX, CAPRIN1, CAPZA1, CAPZA2, CAPZB, CAVIN1, CBX3, CCDC47, CCDC91, CCT3, CCT4, CCT5, CCT6A, CCT7, CD109, CD44, CD55, CD59, CDC42EP1, CDC5L, CDC73, CDIPT, CEP170, CEPT1, CERS2, CFL1, CHCHD3, CHCHD4, CHD4, CHP1, CHTOP, CIRBP, CISD1, CISD2, CIZ1, CKAP4, CLINT1, CLPP, CLPTM1, CLPTM1L, CLTA, CLTB, CLTC, CNOT1, COMMD10, COPA, COPB1, COPB2, COPE, CORO1C, COX15, COX20, COX4I1, COX5A, COXFA4, CPEB4, CPM, CPS1, CPSF6, CPSF7, CPT1A, CRKL, CRTC3, CSE1L, CSNK1A1, CSTB, CTAG2, CTR9, CTSB, CTTN, CYB5R3, CYC1, DAD1, DARS1, DBN1, DCAF7, DDB1, DDOST, DDX1, DDX17, DDX20, DDX21, DDX23, DDX46, DDX47, DDX5, DDX6, DEK, DERL1, DHCR7, DHX15, DHX9, DIAPH1, DIMT1, DKC1, DLST, DNAJA1, DNAJA2, DNAJA3, DNAJB12, DNAJB6, DNAJC10, DPM1, DPY30, DRAM2, DRG1, DSG2, DSP, DYNC1H1, EBNA1BP2, EBP, ECH1, EEF1B2, EEF1D, EEF1G, EEF2, EFHD2, EFTUD2, EI24, EIF2S1, EIF3A, EIF3B, EIF3D, EIF3E, EIF3F, EIF3G, EIF3H, EIF3I, EIF3L, EIF3M, EIF4A3, EIF4B, EIF4E, EIF4ENIF1, EIF4G1, EIF5B, ELOB, ELOC, ELOVL1, ELOVL5, EMD, ENDOD1, ENO1, EPPK1, EPRS1, ERBIN, ERGIC1, ERH, ERLIN1, ERLIN2, ESYT2, FADS1, FAM120A, FAR1, FARSA, FASN, FASTKD5, FAU, FBRSL1, FEN1, FHL2, FHL3, FLII, FLNA, FLNB, FLOT1, FLOT2, FNDC3A, FOLR1, FOXP4, FUS, FXR1, FYN, G3BP1, G3BP2, GALNT2, GAPDH, GART, GATA2, GBF1, GCDH, GCN1, GEMIN4, GID4, GID8, GLT8D1, GNAI2, GNAI3, GNAS, GNB2, GNG12, GOLIM4, GOLT1B, GPRC5A, GTF2I, H1-2, H1-5, H3-7, H3C15, H4C1, HACD2, HACD3, HAX1, HDAC2, HDGFL2, HEATR1, HELZ, HIGD1A, HLA-A, HM13, HMGA1, HNRNPA0, HNRNPA2B1, HNRNPA3, HNRNPAB, HNRNPC, HNRNPD, HNRNPDL, HNRNPF, HNRNPH1, HNRNPK, HNRNPL, HNRNPM, HNRNPR, HNRNPU, HNRNPUL1, HSP90AA1, HSP90AB1, HSPA4L, HSPA5, HSPA8, HSPA9, HSPB1, HSPB8, HSPD1, HSPH1, IARS1, ICAM1, IGF2BP1, IK, ILF2, ILF3, IMMT, INF2, IPO7, IQGAP1, ITPRID2, JUP, KARS1, KDELR2, KGD4, KHDRBS1, KIAA1671, KPNA2, KPNB1, KRT18, KRT2, KRT6B, KTN1, LAMTOR5, LARP1, LARS1, LBR, LDHB, LEO1, LGALS1, LGALS3BP, LIMA1, LIMCH1, LMAN1, LMNA, LMNB1, LMNB2, LMO7, LONP1, LPCAT1, LPCAT3, LPGAT1, LRRC59, LRRFIP2, LTBR, LUC7L, LUC7L2, LUC7L3, LUZP1, LY6K, MACROH2A1, MAEA, MAGT1, MAMLD1, MAP4, MAP7, MARCKS, MARCKSL1, MASTL, MATR3, MBOAT7, MCCC1, MCCC2, MCM3, MCU, MGST1, MGST3, MIF, MISP, MKLN1, MLF2, MON2, MPDU1, MPRIP, MRPS34, MSH2, MSLN, MSN, MT-ND4, MTA2, MTX2, MYBBP1A, MYH10, MYH14, MYH9, MYL12A, MYL6, MYL6B, MYO18A, MYO1B, MYO1C, MYO1E, MYO5C, MYO6, MYPN, NACA, NAP1L1, NCBP2AS2, NCOR2, NDC1, NDUFA13, NDUFA5, NDUFA9, NEGR1, NEXN, NOLC1, NONO, NPM1, NR3C1, NSUN2, NT5E, NUCLEOLIN, NUMA1, NUP107, NUP153, NUP155, NUP188, NUP205, NUP214, NUP54, NUP62, NUP88, NUP93, NUP98, OGDH, OXA1L, P4HA1, PABPN1, PAF1, PALM2AKAP2, PARP1, PC, PCBP1, PCBP2, PCCA, PCCB, PCMT1, PFKL, PFKM, PFKP, PGAM5, PGRMC1, PHB1, PHB2, PHF6, PHGDH, PHLDB2, PKM, PKP3, PLEC, PLEKHG3, PLIN4, PLS1, PLS3, PNN, POLDIP3, PPIA, PPIB, PPIH, PPP1CA, PPP1CB, PPP1CC, PPP1R12A, PPP1R13L, PPP1R9A, PPP1R9B, PRDX1, PRKDC, PRP4K, PRPF19, PRPF3, PRPF31, PRPF38A, PRPF39, PRPF4, PRPF40A, PRPF6, PRPF8, PRRC2B, PRRC2C, PRSS21, PRSS56, PSIP1, PSMC4, PTBP1, PTDSS1, PUF60, PUM1, PUM2, PYCR1, QSER1, RABL3, RACK1, RAE1, RAF1, RAI14, RALY, RAN, RANBP10, RANBP2, RANBP9, RANGAP1, RARS1, RAVER1, RBBP4, RBBP7, RBM14, RBM17, RBM25, RBM26, RBM27, RBM39, RBM8A, RBMS2, RBMX, RCC2, RCN1, RCN2, RER1, RFC3, RFC4, RFC5, RHOF, RIF1, RMND5A, RNPS1, RPL10, RPL10A, RPL11, RPL12, RPL13, RPL14, RPL15, RPL18, RPL18A, RPL19, RPL21, RPL22, RPL23, RPL23A, RPL24, RPL27, RPL27A, RPL28, RPL29, RPL3, RPL30, RPL31, RPL32, RPL35, RPL35A, RPL36, RPL37A, RPL4, RPL5, RPL6, RPL7, RPL7A, RPL8, RPL9, RPLP1, RPLP2, RPN1, RPN2, RPS11, RPS12, RPS13, RPS14, RPS15, RPS15A, RPS16, RPS17, RPS18, RPS19, RPS2, RPS20, RPS21, RPS23, RPS24, RPS25, RPS28, RPS29, RPS3, RPS3A, RPS4X, RPS5, RPS6, RPS7, RPS8, RPS9, RPSA, RRBP1, RSL1D1, RSPRY1, RTCB, RTN3, RTRAF, RUVBL1, RUVBL2, S100A10, S100A4, SAFB, SAFB2, SAMM50, SART1, SCAMP3, SCD, SDF4, SEC13, SEC16A, SEC22B, SEC61A1, SEC61B, SEPTIN7, SERBP1, SF3A1, SF3A3, SF3B1, SF3B2, SF3B3, SF3B4, SF3B5, SF3B6, SFPQ, SFXN1, SFXN3, SIK3, SKP1, SLC16A1, SLC16A3, SLC1A3, SLC1A5, SLC25A1, SLC25A11, SLC25A12, SLC25A13, SLC25A17, SLC25A19, SLC25A22, SLC25A3, SLC25A4, SLC25A5, SLC25A6, SLC2A1, SLC30A1, SLC30A7, SLC35B2, SLC35E1, SLC38A2, SLC39A10, SLC3A2, SLC43A3, SLC7A5, SMARCA5, SMC4, SMU1, SNCA, SNRNP200, SNRNP70, SNRPA1, SNRPB2, SNRPD1, SNRPD2, SNRPD3, SNRPE, SNRPF, SNW1, SOAT1, SON, SP1, SPCS2, SPCS3, SPECC1, SPNS1, SPTAN1, SPTBN1, SPTBN2, SQSTM1, SRP14, SRP72, SRP9, SRPK1, SRPRA, SRRM1, SRRM2, SRRT, SRSF1, SRSF11, SRSF2, SRSF3, SRSF4, SRSF5, SRSF6, SRSF7, SSR1, SSR3, SSR4, SSRP1, STOM, STT3B, SUB1, SUGP2, SUPT16H, SURF4, SVIL, SYNCRIP, TAP1, TAP2, TARDBP, TARS1, TBL2, TBX3, TCF12, TCOF1, TCP1, TECR, TFAM, TFB2M, TFRC, TGFBR1, THOC2, TIMM13, TIMM21, TIMM44, TIMM50, TIMMDC1, TLE5, TM9SF2, TM9SF3, TM9SF4, TMCO1, TMED10, TMED2, TMED9, TMEM126A, TMEM161A, TMEM165, TMEM263, TMEM33, TMEM41B, TMEM70, TMEM87A, TMOD3, TMPO, TNRC6A, TNRC6B, TOMM22, TOMM40, TOP1, TOP2A, TPM1, TPM4, TPRN, TPX2, TRA2A, TRA2B, TRAF2, TRAM1, TRIM25, TRIM28, TRIM29, TRIP13, TRMT10C, TRMT112, TSLIG3A, TSPO, TSR1, TTC27, TUBA1B, TUBA1C, TUBA4A, TUBB, TUBB2B, TUBB3, TUBB4B, TUBB6, TUBB8, TUBGCP2, TWF1, TXN, U2AF1, U2AF2, U2SURP, UACA, UBAP2, UBAP2L, UBE2G2, UBR5, UCK2, UCKL1, UQCRC2, VAPA, VARS1, VDAC1, VDAC2, VDAC3, VIM, VKORC1, VKORC1L1, VMP1, WDR26, WLS, WNK1, XIAP, XPO1, XPO5, XPOT, YBX1, YBX3, YIF1A, YIPF3, YIPF5, YPEL5, YTHDF2, YWHAE, YWHAG, YWHAZ, ZC3H18, ZFR, ZNF148, ZNF326, ZNF622, ZRANB2

Column: abc8590_Table_S2.xlsx-NIT1-Unnamed_1
Caption: Table S2
Genes (529): ABCF1, ABCF2, ACP1, ACTB, ACTG1, ACTR2, ADAR, AGO2, AHCY, AHNAK, AHSA1, AIFM2, AIMP1, AK2, AKAP8, AKAP8L, ALDOA, ALYREF, ANKHD1, ANKRD17, ANLN, ANXA1, API5, APOBEC3C, ARF4, ARGLU1, ARHGDIA, AURKA, BAG2, BAG3, BASP1, BCLAF1, BIRC2, BIRC3, BIRC6, BOLA2, BUB3, BZW1, C19orf53, C1orf122, C1orf35, CACYBP, CAD, CALML5, CAND1, CANX, CAPRIN1, CAPZA1, CAPZB, CARS1, CASP14, CAT, CAVIN1, CBS, CBX3, CCN1, CCNB1, CCT2, CCT3, CCT4, CCT5, CCT6A, CCT7, CCT8, CDA, CDC5L, CDK2, CDK4, CDKN2A, CDSN, CFL1, CHERP, CHORDC1, CIRBP, CIZ1, CLTA, CLTC, CNN2, CNP, COIL, CRKL, CRTC3, CSE1L, CSK, CSRP2, CSTA, CSTB, CTPS1, CYRIB, DCD, DDX1, DDX17, DDX21, DDX46, DDX47, DDX5, DHX15, DHX9, DKC1, DNAJA1, DNAJA2, DNAJA3, DNAJA4, DNAJB1, DNAJB6, DNAJC10, DNAJC7, DSC1, DSG1, DSP, DSTN, DUT, DYNC1H1, DYNLL1, ECT2, EDF1, EEF1B2, EEF1D, EEF1G, EEF2, EFTUD2, EIF2S1, EIF2S2, EIF3D, EIF4A1, EIF4E, EIF4EBP1, EIF4ENIF1, EIF4G1, EIF4G2, EIF5, EIF5B, EIF6, ELAVL1, ELOC, ENO1, EPRS1, ERH, EWSR1, FABP5, FARSB, FASN, FAU, FBL, FBLL1, FBXL12, FEN1, FHL2, FLNA, FLYWCH2, FN3KRP, FUBP1, FUS, G3BP1, GAPDH, GAR1, GART, GCLM, GCN1, GDA, GEMIN5, GFPT1, GGCT, GIGYF2, GLOD4, GNB1L, GNL3, GNL3L, GOLPH3, GPATCH4, GRB2, GSPT1, GSR, GSTM3, GTF2B, GTPBP4, H4C1, HAT1, HCFC1, HDAC2, HDGF, HELZ, HLTF, HMGA1, HNRNPA0, HNRNPA2B1, HNRNPA3, HNRNPC, HNRNPD, HNRNPF, HNRNPH1, HNRNPK, HNRNPL, HNRNPM, HNRNPU, HNRNPUL1, HPRT1, HSP90AA1, HSP90AB1, HSPA1A, HSPA5, HSPA8, HSPA9, HSPB1, HSPB8, HSPD1, HSPH1, IARS1, IK, IMPA2, IMPDH2, IPO5, IPO7, IQGAP1, JUP, KHSRP, KIF23, KIF2C, KIFC1, KPNB1, KPRP, KRT18, LANCL1, LANCL2, LARP4B, LARS1, LDHA, LDHB, LGALS1, LGALS3, LMNA, LMNB1, LMO7, LSM14A, LSM14B, LUC7L, LUC7L2, LUC7L3, LYAR, LYZ, MAP4, MAP7, MAPK1, MAT2A, MATR3, MCM3, MCM5, MISP, MLF2, MORF4L2, MPG, MTHFD1, MTHFD2, MTPN, MYH9, MYO1E, NACA, NAMPT, NAP1L1, NAT10, NONO, NOP2, NOP56, NOP58, NOSIP, NPM1, NPM3, NRDC, NSUN2, NT5DC1, NTPCR, NUCLEOLIN, NUDT16L1, NUDT21, NUP153, NUP155, NUP205, NUP93, NUSAP1, OSGEP, P4HB, PA2G4, PAGE1, PAICS, PARK7, PBK, PCBP1, PCBP2, PCLAF, PCMT1, PCNA, PDE6D, PDIA3, PELO, PFKL, PFKM, PFKP, PFN1, PGK1, PHF6, PHGDH, PKM, PKP1, PKP3, PLEC, PLS3, PNN, POLDIP3, POLR1E, PPIA, PPIB, PPP1R13L, PRC1, PRDX1, PRDX2, PRDX5, PRDX6, PRKDC, PRMT1, PRP4K, PRPF19, PRPF3, PRPF38A, PRPF38B, PRPF8, PRPS1, PRPS2, PRPSAP1, PRRC2B, PRRC2C, PSMA1, PSMC3, PSME1, PSME3, PTBP1, PTGES3, PTMA, PUF60, PUM1, RAB2A, RAB5C, RAB7A, RABGGTB, RACGAP1, RAN, RANGAP1, RARS1, RAVER1, RBM14, RBM39, RCC2, RCN1, RNH1, RNPS1, RPL10, RPL10A, RPL11, RPL12, RPL13, RPL14, RPL15, RPL17, RPL18, RPL18A, RPL19, RPL21, RPL22, RPL22L1, RPL23, RPL23A, RPL24, RPL27, RPL27A, RPL28, RPL29, RPL3, RPL30, RPL31, RPL32, RPL34, RPL35, RPL35A, RPL36, RPL37A, RPL38, RPL4, RPL5, RPL6, RPL7, RPL7A, RPL8, RPL9, RPLP1, RPLP2, RPS11, RPS12, RPS13, RPS14, RPS15A, RPS16, RPS18, RPS19, RPS2, RPS20, RPS23, RPS24, RPS25, RPS27, RPS27A, RPS27L, RPS28, RPS3, RPS3A, RPS4X, RPS5, RPS6, RPS7, RPS8, RPS9, RRM1, RSL1D1, RTCB, S100A10, S100A13, S100A16, S100A4, S100A6, S100A8, S100A9, SARNP, SART1, SBSN, SCAF11, SENP1, SERBP1, SERPINB1, SERPINB6, SERPINH1, SF1, SF3A3, SF3B3, SF3B4, SFPQ, SKP1, SLC3A2, SLX9, SMNDC1, SNCG, SNRNP200, SNRNP70, SNRPD1, SNRPD2, SNRPD3, SNRPE, SNRPF, SNU13, SNW1, SON, SQSTM1, SREK1IP1, SRP14, SRP68, SRP9, SRSF1, SRSF11, SRSF2, SRSF3, STAT3, STRAP, SUB1, SYNCRIP, TAGLN2, TARDBP, TCOF1, TFRC, TGM3, THRAP3, TK1, TKT, TMPO, TNPO1, TNRC6A, TNRC6B, TPI1, TPM3, TPX2, TRAF2, TRIM29, TRIP13, TRIR, TRMT112, TSLIG3A, TUBA1B, TUBA1C, TUBA4A, TUBB, TUBB6, TUFM, TXN, TXNDC12, TXNDC5, U2AF1, U2AF2, UBAP2, UBAP2L, UBE2L3, UBR4, UBTF, UCK2, UMPS, UTP15, VIM, XIAP, XPO1, XPOT, XRCC6, XRN1, YBX1, YBX3, YLPM1, YTHDF2, YWHAE, YWHAQ, YWHAZ, ZC3HAV1L, ZCCHC17, ZNF207, ZNF281, ZNF593

Column: abc8590_Table_S2.xlsx-CDC20-Unnamed_1
Caption: Table S2
Genes (469): ABCF1, ABI1, ACACA, ACACB, ACP1, ACSL4, ACTB, ACTG1, ACTN4, ADAR, AGO2, AHCY, AHNAK, AK2, AKAP8, AKAP8L, ALDOA, ALYREF, ANKHD1, ANKRD17, ANLN, ANXA1, APOBEC3C, ARG1, ARGLU1, ARL1, ASS1, ATP5F1A, ATP5F1B, ATP8B1, AURKA, AZGP1, BAG2, BAG3, BASP1, BCLAF1, BIRC2, BIRC3, BIRC6, BLMH, BOLA2, BRIX1, BUB3, C1orf35, CALML5, CANX, CAPRIN1, CAPZA1, CAPZB, CASP14, CAT, CAVIN1, CBX3, CCN1, CCT3, CCT4, CCT5, CCT6A, CCT8, CDA, CDSN, CEP170, CFL1, CIRBP, CIZ1, CLTC, CNN2, CNST, COIL, CRKL, CRTC3, CSE1L, CSRP2, CSTA, CSTB, CTPS1, CTSD, CWC25, DCD, DDB1, DDX1, DDX17, DDX21, DDX5, DEK, DHX15, DHX9, DKC1, DLGAP4, DMBT1, DNAJA1, DNAJA2, DNAJA3, DNAJB6, DNAJC10, DSC1, DSG1, DSP, DSTN, DUT, EBNA1BP2, ECM1, ECT2, EEF1D, EEF1G, EEF2, EIF2S2, EIF3D, EIF4A1, EIF4A3, EIF4E, EIF4ENIF1, EIF4G2, EIF5B, EIF6, ELOB, ELOC, ENO1, EPRS1, ERH, EWSR1, FABP5, FASN, FAU, FBL, FBXL12, FEN1, FHL2, FLNA, FLYWCH2, FMNL1, FMNL3, FUBP3, FUS, FXR1, GAPDH, GAR1, GART, GCLM, GFPT1, GGCT, GIGYF2, GMPS, GNL3, GPATCH4, GSDMA, GSPT1, GSTM3, GTPBP4, H3C1, H4C1, HAT1, HDAC2, HDGF, HELZ, HLTF, HMGN1, HNRNPA0, HNRNPA2B1, HNRNPA3, HNRNPC, HNRNPD, HNRNPF, HNRNPH1, HNRNPH2, HNRNPK, HNRNPL, HNRNPM, HNRNPU, HNRNPUL1, HPRT1, HSP90AA1, HSP90AB1, HSPA1A, HSPA5, HSPA8, HSPA9, HSPB1, HSPB8, HSPD1, ILF2, IMPDH2, IPO5, IQGAP1, JUP, KANK2, KHDRBS1, KHSRP, KIF18B, KIF23, KIF2C, KIFC1, KPLCE, KPNA2, KPNB1, KPRP, KRT18, KRT2, KRT6B, LARP4B, LDHA, LDHB, LGALS1, LGALS7, LMNA, LMNB1, LMO7, LRRC59, LSM14A, LSM14B, LTF, LUC7L, LUC7L2, LUC7L3, LYZ, MAP4, MAP7, MAP7D1, MAP7D3, MAPKAP1, MAT2A, MATR3, MCCC1, MCCC2, MCM3, MIF, MKI67, MLF2, MPG, MTHFD1, MTPN, MVP, MYH9, NACA, NAMPT, NCKAP1, NOB1, NONO, NOP2, NOP56, NOP58, NPM1, NPM3, NSUN2, NSUN5, NTPCR, NUCLEOLIN, NUDT16L1, NUMA1, NUP153, NUP155, NUSAP1, NXF1, P4HB, PABPC4, PAGE1, PARK7, PC, PCBP1, PCBP2, PCCA, PCCB, PCMT1, PDIA3, PELO, PFKM, PFN1, PGK1, PIMREG, PIP, PKM, PKP1, PKP3, PLEC, PNN, POF1B, POLDIP3, PPIA, PPIB, PPP1CB, PPP1R13L, PPP1R9A, PRDX1, PRDX2, PRDX5, PRDX6, PRMT1, PRPF19, PRPF4, PRRC2B, PRRC2C, PSIP1, PTBP1, PTGES3, PUM1, RAB7A, RACGAP1, RAN, RAP1B, RARS1, RAVER1, RBBP7, RBM14, RBM25, RBM3, RBM39, RCC2, RCN1, REPIN1, RICTOR, RNPS1, RPL10, RPL10A, RPL11, RPL12, RPL13, RPL14, RPL15, RPL17, RPL18, RPL18A, RPL19, RPL21, RPL22, RPL23, RPL23A, RPL24, RPL27, RPL27A, RPL28, RPL29, RPL3, RPL30, RPL31, RPL32, RPL34, RPL35, RPL35A, RPL36, RPL37A, RPL38, RPL4, RPL5, RPL6, RPL7, RPL7A, RPL8, RPL9, RPLP1, RPLP2, RPS11, RPS12, RPS13, RPS14, RPS15A, RPS16, RPS18, RPS19, RPS2, RPS20, RPS23, RPS24, RPS25, RPS27, RPS27L, RPS3, RPS3A, RPS5, RPS6, RPS7, RPS8, RPS9, RRM1, RRP1, RSL1D1, RTCB, RTRAF, S100A10, S100A11, S100A16, S100A4, S100A8, S100A9, SAFB2, SBSN, SCAF11, SEC16A, SERBP1, SERPINB1, SERPINB12, SERPINB3, SERPINB6, SERPINH1, SF1, SFN, SFPQ, SKP1, SLC3A2, SLC7A5, SLX9, SNRPD1, SNRPD3, SNU13, SNW1, SON, SPRR1B, SQSTM1, SRP14, SRP9, SRSF11, SRSF2, SRSF3, STAT3, STRAP, SUB1, SUGP2, SYNCRIP, TARDBP, TCOF1, TCP1, TFRC, TGM1, TGM3, THRAP3, TK1, TKT, TNRC6A, TNRC6B, TPI1, TPM3, TPX2, TRA2B, TRAF2, TRIM25, TRIM28, TRIM29, TRMT112, TSLIG3A, TUBA1B, TUBA4A, TUBB, TUBB4B, TUBB6, TXN, TXNDC5, U2AF1, U2AF2, UBAP2, UBAP2L, UBR4, UBR5, UBTF, UPF3B, VCL, VIM, XIAP, XRCC5, XRCC6, YBX1, YBX3, YWHAE, YWHAQ, YWHAZ, ZBTB21, ZC3HAV1L, ZKSCAN1, ZNF106, ZNF281, ZNF638

Column: abc8590_Table_S2.xlsx-GOT1-Unnamed_1
Caption: Table S2
Genes (478): ABCF1, ABCF2, ACP1, ACTB, ACTG1, ADAR, AGO2, AHCY, AHNAK, AIFM2, AK2, AKAP8, AKAP8L, ALDOA, ALYREF, ANKHD1, ANLN, ANXA1, API5, APOBEC3C, ARG1, ARGLU1, ARL1, ASS1, ATP8B1, ATXN2L, AURKA, AZGP1, BAG2, BAG3, BASP1, BCLAF1, BLMH, BOLA2, BUB3, C1orf35, CACYBP, CALD1, CALML5, CAPRIN1, CAPZA1, CAPZB, CARS1, CASP14, CAT, CAVIN1, CBS, CBX3, CCN1, CCNB1, CCT4, CCT5, CCT8, CDA, CDC5L, CDON, CFL1, CHMP1A, CHORDC1, CIRBP, CIZ1, CLINT1, CLTC, CNN2, COIL, CORO1C, CRKL, CRTC3, CSK, CSRP2, CSTA, CSTB, CTPS1, DCD, DDX1, DDX17, DDX21, DDX46, DDX47, DDX5, DEK, DHX15, DHX9, DIMT1, DKC1, DNAJA1, DNAJA2, DNAJA3, DNAJB1, DNAJB4, DNAJB6, DNAJC10, DNAJC7, DNAJC9, DSC1, DSG1, DSP, DSTN, DUSP3, DUT, ECT2, EDF1, EEF1B2, EEF1D, EEF1G, EEF2, EIF2S1, EIF2S2, EIF3D, EIF4A1, EIF4E, EIF4ENIF1, EIF4G2, EIF4H, EIF5, EIF5B, ELAVL1, ENO1, EPRS1, ERH, ESF1, EWSR1, FABP5, FASN, FAU, FBL, FBLL1, FBXL12, FEN1, FHL2, FLNA, FLYWCH2, FN3KRP, FSCN1, FUBP1, FUBP3, FUS, FXR1, G3BP1, G6PD, GAPDH, GAR1, GART, GCLM, GDA, GFPT1, GGCT, GIGYF2, GLOD4, GNL3, GPATCH4, GSR, GSTM3, GTPBP4, H4C1, HAT1, HCFC1, HDAC2, HDGF, HELZ, HLTF, HMGB3, HNRNPA2B1, HNRNPA3, HNRNPC, HNRNPD, HNRNPDL, HNRNPF, HNRNPH1, HNRNPK, HNRNPL, HNRNPM, HNRNPU, HPRT1, HSP90AA1, HSP90AB1, HSPA1A, HSPA8, HSPA9, HSPB1, HSPB8, HSPD1, HSPH1, IFI16, ILF2, ILF3, IMPA2, IMPDH2, IPO7, IQGAP1, JUP, KHDRBS1, KHSRP, KIF23, KIF2C, KIFC1, KPLCE, KPNA2, KPNB1, KPRP, KRT18, KRT2, LAMB1, LARP4B, LDHA, LDHB, LGALS1, LMNA, LMNB1, LMO7, LSM14A, LUC7L, LUC7L2, LUC7L3, LYAR, LYZ, MAP4, MAP7, MARCKS, MAT2A, MATR3, MCM3, MCM5, MFAP1, MIF, MKI67, MORF4L2, MPG, MTHFD1, MTPN, MYH9, MYO1E, NACA, NAT10, NOB1, NONO, NOP2, NOP56, NOP58, NOSIP, NPM1, NPM3, NRDC, NSUN2, NTPCR, NUCLEOLIN, NUP153, NUP155, NUSAP1, NXF1, OGFR, P4HB, PA2G4, PAGE1, PARK7, PARP1, PBK, PCBP1, PCBP2, PCLAF, PCMT1, PDE6D, PDIA3, PDIA6, PELO, PFKM, PFN1, PGK1, PKM, PKP1, PKP3, PLEC, PLK1, PLS3, PNN, POLDIP3, PPIA, PPIB, PPP1R13L, PRC1, PRDX1, PRDX2, PRDX5, PRDX6, PRMT1, PRP4K, PRPF19, PRPF3, PRPF4, PRRC2B, PRRC2C, PRSS3, PSME1, PTBP1, PTGES3, PTMA, PUF60, PUM1, RAB7A, RACGAP1, RAN, RARS1, RAVER1, RBBP7, RBM14, RBM25, RBM39, RBMS2, RCC1, RCC2, RCN1, RCOR1, RECQL, RNPS1, RPL10, RPL10A, RPL11, RPL12, RPL13, RPL14, RPL15, RPL17, RPL18, RPL18A, RPL19, RPL21, RPL22, RPL23, RPL23A, RPL24, RPL27, RPL27A, RPL28, RPL29, RPL3, RPL30, RPL31, RPL32, RPL34, RPL35, RPL35A, RPL36, RPL36AL, RPL37A, RPL38, RPL4, RPL5, RPL6, RPL7, RPL7A, RPL8, RPL9, RPLP1, RPLP2, RPS11, RPS12, RPS13, RPS14, RPS15A, RPS16, RPS18, RPS19, RPS2, RPS20, RPS23, RPS24, RPS25, RPS27, RPS27A, RPS27L, RPS3, RPS3A, RPS4X, RPS5, RPS6, RPS7, RPS8, RPS9, RRM1, RRP1, RSL1D1, RTCB, RTRAF, RUVBL2, S100A10, S100A8, S100A9, SARNP, SART1, SBSN, SCAF11, SEC16A, SENP1, SERBP1, SERPINB1, SERPINB12, SERPINB6, SERPINH1, SF1, SF3B4, SFPQ, SHC1, SLC3A2, SLX9, SMNDC1, SNCG, SNRNP70, SNRPD3, SNRPF, SNU13, SNW1, SON, SQSTM1, SREK1, SRP14, SRP9, SRRM2, SRSF1, SRSF2, SRSF3, SRSF7, STAT3, STRAP, SUB1, SYNCRIP, TAF4, TAGLN2, TARDBP, TCOF1, TCP1, TFRC, TGM3, THRAP3, TIMP2, TK1, TKT, TMA16, TMA7, TMPO, TMSB10, TNRC6A, TNRC6B, TPI1, TPM3, TPX2, TRIM29, TRIP6, TRIR, TRMT112, TSLIG3A, TSR1, TUBA1B, TUBB, TUFM, TXN, TXNDC12, TXNDC5, U2AF1, U2AF2, UBAP2L, UBE2L3, UBTF, UPF3B, VIM, XIAP, XRCC5, XRCC6, YBX1, YBX3, YLPM1, YTHDF2, YWHAQ, YWHAZ, ZC3H11A, ZC3HAV1L, ZNF207, ZNF281, ZNF638
